Paper: PMC10341368
Source: Rummagene, which extracts columns of genes from supplementary tables. Genes are given as human symbols even where the study used another organism, and not in the table's order.

Column: cancers-15-03420.pdf-0-Gene
Genes (7): BRCA1 BRCA2 PALB2 PTEN RAD51C RAD51D TP53

Column: cancers-15-03420.pdf-2-Unnamed_0
Genes (6): BRCA1 BRCA2 PALB2 PTEN RAD51C RAD51D
